Paper: PMC12062235
Source: Rummagene, which extracts columns of genes from supplementary tables. Genes are given as human symbols even where the study used another organism, and not in the table's order.

Column: 41598_2025_1017_MOESM1_ESM.pdf-0-Gene
Genes (9): BCL6, CA10, CLK4, CSPG5, CXCL14, KCNIP1, SCG3, STARD7, WNT7B
